Paper: PMC7656770
Source: Rummagene, which extracts columns of genes from supplementary tables. Genes are given as human symbols even where the study used another organism, and not in the table's order.

Column: 40478_2020_1066_MOESM2_ESM.xlsx-S3_Genomic_regions_of_interest-Gene
Caption: was extracted from FFPE tissues using RNeasy FFPE Kit (Qiagen), then quantified by NanoDrop **2**  Additional file 2. Supplementary Tables S1–S6
Genes (69): ACVR1, APC, ARID1A, ARID2, ATM, ATRX, BCOR, BRAF, BRCA2, CCND1, CCND2, CCND3, CDK4, CDK6, CIC, CREBBP, CTDNEP1, CTNNB1, DDX3X, EGFR, FBXW7, FGFR1, FUBP1, GFI1, GLI2, GSE1, H3-3A, H3C14, IDH1, IDH2, KBTBD4, KDM6A, KIT, KMT2C, KMT2D, KRAS, MDM4, MED12, MET, MLH1, MSH2, MSH6, MYB, MYC, MYCN, NF1, NF2, NOTCH1, OTX2, PDGFRA, PIK3CA, PIK3R1, PMS2, PPM1D, PTCH1, PTEN, RB1, SETD2, SMARCA4, SMARCB1, SMO, SUFU, TBR1, TCF12, TCF4, TERT, TP53, ZIC1, ZMYM3

Column: 40478_2020_1066_MOESM2_ESM.xlsx-S4_Targeted_sequencing_mutation-Gene
Caption: was extracted from FFPE tissues using RNeasy FFPE Kit (Qiagen), then quantified by NanoDrop **2**  Additional file 2. Supplementary Tables S1–S6
Genes (56): ACVR1, APC, ARID1A, ARID2, ATM, ATRX, BCOR, BRAF, BRCA2, CCND3, CDK4, CIC, CREBBP, CTNNB1, DDX3X, EGFR, FBXW7, GFI1, GLI2, GSE1, H3-3A, IDH1, IDH2, KBTBD4, KDM6A, KIT, KMT2C, KMT2D, MED12, MET, MLH1, MSH2, MSH6, MYCN, NF1, NF2, NOTCH1, OTX2, PDGFRA, PIK3CA, PMS2, PPM1D, PTCH1, PTEN, SETD2, SMARCA4, SMARCB1, SMO, SUFU, TBR1, TCF12, TCF4, TERT, TP53, ZIC1, ZMYM3

Column: 40478_2020_Article_1066.nxml--Gene
Caption: we assessed the prognostic significance of frequently mutated genes in our cohort. Presence of KMT**2**  Univariate analysis for mutational statuses of genes mutated in ≥ 10% cases in adult medulloblastoma cohortTERT promoterKMT2DTCF4KMT2CPTCH1DDX3XCTNNB1BRCA2TP53FBXW7SMONOTCH1SMARCA4PDGFRAMED12SETD2CREBBP
Genes (16): BRCA2, CREBBP, CTNNB1, DDX3X, FBXW7, KMT2C, KMT2D, MED12, NOTCH1, PDGFRA, PTCH1, SETD2, SMARCA4, SMO, TCF4, TP53
